Source: Rummagene, which extracts columns of genes from supplementary tables. Genes are given as human symbols even where the study used another organism, and not in the table's order.

Genes (1273): SHC4, HNRNPU, PLD2, PTK2, NNMT, RPS21, SHC1, GYG1, MOBP, HIPK3, ANLN, UMPS, DBNL, ENDOD1, DOK1, WDR59, TPP2, CDH5, TUBB, SPATA13, CYLD, PLEKHA7, SDC2, NUP210, ETFB, SLC25A5, PRKCI, GCSAML, DENND2C, STAT1, VASP, ATP5F1A, LCK, EFS, PALS1, CACNG2, EZR, INA, KCTD8, CAPRIN1, MAPK10, SLC44A2, VPS29, PSMB8, S100A11, PLIN3, RPL21, CTXN1, GDI1, CIT, EPHB4, LANCL2, PHPT1, LAMP1, CNRIP1, FLNC, SH2D3A, ARPC1A, B3GAT2, TRAPPC11, DARS1, NTMT1, CKMT1A, PRMT1, ARHGAP26, TAOK1, EPHB3, ADD3, CASS4, LAP3, CBR1, RRP12, GLG1, CRKL, SNX27, LRRTM4, NECTIN3, ACO2, MYO6, PPP1R12A, TUT7, RTN3, DLG1, FYN, EIF3L, ECI2, NEFL, CAB39L, PIKFYVE, CELSR2, SLC20A1, PGM2, SHTN1, LILRB1, TJP1, SLC12A4, CDK18, SDCBP, NTRK3, TAGLN, INCENP, SEMA5A, APOL2, F11R, GOT1, KTN1, VAV3, DDR2, CHGB, UGP2, ATP6V1B2, ATIC, RBM3, CSF1R, SYT12, OCIAD1, ATP5ME, TUBB2A, MAOA, KIAA1549L, PAM, FARSA, DIABLO, NIPSNAP3B, CDK5, FXR1, SLC25A3, LDHA, EPS15L1, GPD2, PGK1, RHOB, SRSF3, ANXA5, SYNGR2, NSF, NAXE, SPTAN1, PGM1, KIAA1217, MAPRE2, WBP2, PRKCB, APH1A, NUDT3, ANO1, CTNNA2, ADGRB1, SND1, MAGI2, KRT19, TMT1A, AHSA1, GPR37L1, ADAP1, TXNRD1, DTYMK, BCAP29, MYADM, CLCN7, MCM7, GRIN2B, SNTA1, RIPK1, PNPO, USP15, DDB1, VPS45, APC, HSD17B14, WDR1, SRRM2, EIF3B, YWHAQ, ARHGDIA, SMAGP, CPNE5, TCP1, LGALS1, CNNM3, PSMB1, YWHAH, RPS27A, PRNP, TLN1, VDAC1, MET, ATP2B4, KIRREL1, PECR, MAG, DCX, SOX6, TTC21B, LDHB, CPT1A, RPS9, CD59, PANK4, RIPK2, DHX15, LRRC59, DCP1A, PRKDC, RPL5, COMT, UBE2F, PCLO, MOG, FGFR1, SUGT1, ITGB1, RPS3, LPP, PDLIM1, PPM1H, MAPK13, TNS2, SLC25A12, LTF, PXN, ATP1B1, AFAP1, MPZL1, PEBP1, TTYH2, ATXN2L, NQO1, PI4KA, NCEH1, FARSB, GGT7, CD46, PGM2L1, CD99L2, LANCL1, UGGT1, NECAP1, AKAP19, PCBP2, GNB2, ZNF45, GPRC5B, PCYOX1L, ANXA2, APIP, PELO, RBM12B, GLTP, EIF3D, HBS1L, LAMTOR1, EIF3A, PARD3B, NETO1, SSBP1, PDK1, CUEDC2, DLGAP1, SLC38A2, NDUFA3, ACAD10, VDAC2, TAOK3, ANXA1, PDGFRA, ATXN2, SON, UTRN, ALDH6A1, SRP14, NADK2, PLEKHA6, RAB1B, TARS3, RPS17, NEGR1, FAH, UBL5, HSP90AA1, CCT4, CLK4, PUDP, ARAP2, RAB34, ADAM9, SOCS4, ITPR2, NIPSNAP2, CHCHD3, SMN1, ARHGAP33, ASAP2, ARHGAP21, JUP, RAB2A, SNRNP70, CALM1, SNRPA1, HK1, FRRS1L, RFTN1, GRIA2, DDR1, BAALC, BCAN, LIMA1, CTNNB1, MPP2, BCAR1, ZNF579, ATP5PB, KCNQ3, ZNF627, PPP3R1, FBP2, EPB41, FASN, DENND2B, DYRK3, RPS8, PTPRO, TEC, VIM, PTPRZ1, PCGF3, SEPTIN5, PTPRJ, CTNND2, PYGB, DNMBP, TPPP, REPS2, SMC1A, MYL6, C5orf15, MT-CYB, CALB2, ATP2B3, NDUFB11, BPGM, SMAD2, HSP90B1, SHANK3, CAPN5, LCP1, NDUFB10, TGM2, RAPH1, GNB4, ITPRID2, RBM14, CADM1, PSMC1, GSN, DCBLD2, PECAM1, HSPE1, ALDOA, RFK, USP6NL, CAB39, SART3, ACTR1B, TBCB, DOK3, CCT3, TOM1L2, SLC6A17, LSM2, DHRS1, AP2A2, OPA1, CPNE1, CGNL1, DPP10, ERP29, HADHA, DENND2A, KCNA2, GNAS, CAMK2A, AP2M1, GRIA3, HBB, CKB, PDIA4, SIRPA, EGFR, NCAM1, PAFAH1B1, BRK1, EPB41L3, RBCK1, CAND1, DYRK1A, GOLGA4, PFKL, CBARP, MCM6, PRMT5, ACAT1, PALMD, IQGAP1, PRR18, AFDN, PLCD3, CKAP2, GPM6B, H4C1, FCER1G, SNX1, DLG2, SYT1, FYB1, SPRY4, ACTR3, PLXNB2, SEPTIN9, EPHB2, RASA3, MEGF10, RARS1, SEMA6D, MAPK1, ADD2, TREML1, CARS1, SCCPDH, LYNX1, PPP2R1A, ASRGL1, UQCRC1, ARHGEF6, CAP2, SERBP1, KCNJ2, PHKB, DNM1L, SLC1A2, KDM3A, RPS13, SGMS2, CRK, PCSK1, HMGB1, IQSEC2, CYB5R1, PSMB3, STAM2, KRT8, PHB1, CNOT3, AP2A1, CADM3, RBM8A, HSPD1, PARD3, ACP1, DGKQ, MAPK3, HGS, SELENBP1, DOK5, ELAVL1, HNRNPA3, FKBP4, IL6ST, ADGRB2, RAPGEF4, BEGAIN, TAMALIN, ITCH, MBP, TF, CYCS, TNS3, PPP1CA, TMPO, ATP6V0D1, HNRNPM, RACK1, SYT7, AQP4, GBE1, MAP1B, GFUS, DTX3, CACYBP, ROBO2, NYAP2, KCTD12, SRC, AP1G1, CTPS1, HNRNPK, ALDH7A1, HDLBP, NEBL, BPTF, CRYM, HAGH, SPRED2, ANKRD45, IGLON5, DOCK3, IGF2BP2, NTRK2, DCTN3, SV2B, C11orf52, FAM171A1, DCBLD1, VCL, SRSF7, SKAP2, RDX, DMXL2, IK, CNDP2, EPRS1, SACK1B, CXADR, HSP90AB1, KRT18, ABHD12, ACLY, FLOT2, SPRY1, NT5DC2, PSMA6, MAP2, EDNRB, GLT8D1, SMC3, WIPF2, GPRC5C, HYOU1, CEP170, CYSRT1, TYRO3, TMEM132B, SLITRK4, PLD3, PRDX1, MYO1E, HSPB1, MYLK, NAMPT, ROCK2, SOCS2, GNPDA1, TNS1, PGAM2, CD84, FMNL2, GNAO1, TNIK, RAP1GAP, MAPK14, GAB1, ARHGAP12, TNK1, PDAP1, LSR, FLOT1, ERRFI1, RCN1, PRAG1, ACTR1A, TIPRL, CYC1, SCAMP3, SCAI, CLDN11, GJA1, CAP1, YES1, EFNB1, ADCY2, IQSEC1, DYNC1H1, RPL34, SH2B2, IPO11, KHDRBS1, RAPGEF1, SLC25A11, CWC27, MYDGF, TACC3, C9orf78, NXF1, HSPB8, PNP, NDUFA6, VARS1, FGF1, EPHA7, LTV1, PTPRF, PHB2, CX3CL1, PKM, DPYSL2, PLEKHB1, HACD3, PRKCA, RPL35A, SELENOW, ABL1, FRS2, CZIB, OSTF1, FAM171B, C2orf42, WEE2, RIDA, GPX1, GSTP1, CSTB, TCEA1, ALDOC, YWHAB, GOLGA3, HSPA2, HNRNPA1, ADAMTS12, GRB14, LHFPL3, JAK2, CD93, NSA2, DCTN2, SYNGAP1, FSIP2, KDR, SEPTIN14, PHYHIPL, SHB, MRPL58, VGF, CMPK1, TFRC, CPNE8, RPL8, CANX, LARS2, ACOT7, ACTR10, ISOC1, SPRY2, SORBS1, RPL7A, RFFL, AXL, PLP1, PJA2, ELMO2, WDR82, BCLAF3, CEP89, GSTT1, SYNM, PDYN, PABPC1, DSG2, TRAPPC8, INPP4A, BABAM2, PIK3AP1, MAPT, PRKAA1, CADM2, ADGRL3, SIRT2, WASL, FAM81A, RPL15, CA2, LAYN, LY6G6F, DAB1, PAG1, AGTRAP, PSAP, HNRNPUL2, GUK1, CLPB, BUD31, FBXL12, CNP, YARS1, TARS1, ALB, PLEKHG1, PREP, PHACTR1, AFAP1L2, FLVCR1, NFASC, PRKAR2B, COPA, EEF1E1, ERMN, GLUL, PTPN13, DPYSL3, MPRIP, MTMR10, PTBP1, CLTC, TOMM70, PLPBP, ADAR, SPTB, UBASH3B, TPD52L2, MAPRE1, GYS1, LRP1B, NEFH, NUDT5, FLNA, PYGL, RPSA, HNRNPC, VPS37A, FNBP1L, NYAP1, CS, SLC6A7, DDX46, ZNF326, RPS24, PRP4K, RIN1, SPTBN2, JAK1, PALLD, QKI, DNAJB4, STT3A, RAB2B, ERBIN, ACTN1, GIT1, RASSF1, PGAM1, HEPACAM, RASA1, SNF8, SERINC5, SULT4A1, SPRED1, TRIOBP, LRRK1, FRK, RAB35, PAXIP1, MISP, SLC38A3, CCDC6, KIAA0513, ATP6AP1, ATP8A1, DOCK5, PFN1, INPP5D, CASKIN1, KYAT3, SIGLEC5, GRIN2A, THY1, CTNNA1, DPYSL4, CLDN4, PTTG1IP, RPS2, PRPF31, CSRP1, DPP6, PLEKHA1, RPAP3, ARHGEF7, MYH10, ITSN1, YWHAE, PCCA, DOCK1, OPCML, PSMB2, WAS, CORO1C, TAGLN2, CADPS2, ATP5PD, KANK2, MX1, EIF2S1, APP, FERMT2, LARP1, TLN2, EIF4A1, MAPK11, SHC2, PIN4, HNRNPD, FGFR3, RPS3A, HNRNPUL1, MAGI1, CDV3, DIDO1, OAS3, CCT8, ATP6V1H, VAV2, AFAP1L1, CAT, ELFN2, STX1B, PRKACB, MYO10, IRS2, SFXN1, SLITRK2, PCDHGC3, SH3GLB1, NT5DC3, STX1A, UBA3, XAF1, NCK1, PTPRK, MYO1C, PPIA, PTPN11, L1CAM, FSCN1, CPNE3, GAB2, PCDH8, OSMR, CDK1, NF1, OPALIN, SHANK1, USP14, COG4, EIF2S2, CLIC4, MAGI3, GPM6A, DLG5, NNT, RAN, KLC2, NHSL1, HNRNPA2B1, DYNC1I1, NES, GRB2, CHMP1A, GFAP, REXO2, DNAJB1, CSNK2A1, DHX9, ALDH1A1, PLCG1, NTM, RCN2, MAP1A, CUEDC1, ACTN2, HSPA4, TBCD, GLUD1, MGST3, HSPA5, BTK, LLGL1, ANK1, LST1, EXOSC10, FGFR2, REV1, SHC3, TUBB4B, ATP1A1, PLEC, DLG4, SOD2, G6PD, TRA2B, MTA1, AMPH, LSAMP, GPI, PSMD13, SARS2, PPP1R11, BSN, ATP6V1E1, DLGAP2, SV2A, ALDH9A1, TYROBP, CAMKV, PDLIM5, DLG3, HP1BP3, ANXA11, EFHD2, ANK3, SIRAL1, DAPP1, RBM15, IDH1, EFNB2, PTPRT, SUCLA2, PEAK1, BROX, ROCK1, ACAD11, ARAP1, ATP1A2, TTYH3, TPI1, VSTM4, DBI, GTF3C4, AGL, HCLS1, EEF2, EPB41L2, CTNND1, VPS13A, ANKRD39, PRRC2C, UBXN6, PIK3R1, PLCD1, EPHA1, NDUFB8, NCK2, PRMT8, EPS8, SKOR1, RPL29, CTNNA3, SH3GLB2, PPP1CB, DDX1, STIP1, PTPN12, HERC4, CRIP1, HSPA8, AKR1B1, YWHAG, PRKD3, STXBP1, NDUFB7, ABL2, MAPK12, EVI5L, CRMP1, HCN2, TNFRSF21, FES, COQ5, NSFL1C, RHEB, GART, RHBDL3, ATP2B1, XPOT, PIK3R4, ESYT1, ATP6V0A1, ELP3, ERBB4, PTPRC, CPSF1, KIT, CAVIN1, PTK2B, LRRC8A, BCS1L, ANXA6, NAXD, ABI2, SPTBN1, ADGRB3, MYH9, HNRNPL, ALOX5, ENO1, MCRIP1, EPB41L1, PDHA1, FRS3, PGBD5, CSK, SRSF1, ITPA, COBL, GBP1, SYP, MYO5A, PCNA, NARS1, DIAPH1, PKP3, EPHA2, EPN2, UBA1, PAICS, RMDN1, RAB10, NIPSNAP1, SNRNP200, ASS1, LHPP, EPHA4, CNTN1, ANK2, LMNB2, PYGM, RAB13, CSTF2, ILDR2, SLC4A4, INPP4B, PLCB1, BSCL2, PDGFRB, TRIM9, MLC1, NDRG2, DSP, CCDC50, MAPK9, ATP5MG, PSMB5, SEPTIN8, GAB3, AJM1, BCR, DNM3, IGBP1, HNRNPA0, SEPTIN4, FHL1, DLGAP3, SLC4A1, SRCIN1, NMD3, FER, MPZ, GNAI2, FGG, SFXN3, NUP35, OXCT1, ALAD, PPL, IMMT, TYK2, ZNF70, RHBDL1, MYO1D, PDLIM4, ABLIM3, RPS11, ROBO1, PSMD11, FCGR2A, BAIAP2, ANKS1B, GBP2, RIMS2, STAT3, CLASP2, WDR44, YKT6, PLEKHN1, SPTA1, SYNJ1, UPF1, AHNAK, CEP128, PPP5C, CCDC88A, SUPT5H, AHCY, RPL10A, TUBB4A, DAAM1, DAPK3, PACS1, PSMA2, HCK, ITGB4, RSPRY1, FRMD3, CPNE2, ZC3H7B, CAMK1D, AHNAK2, PDLIM7, PTPRE, EMG1, IQGAP2, SHE, PFKM, CBL, DOCK4, GSDMD, CNN3, TNK2, PTPRA, ATP6V1A, IST1, TIMM21, SNAP91, GNA13, CALU, LIPE, GDI2, RET, PIK3R2, MDH1, ATP1A3, NOP58, EPHB1, ADD1, TMEM106B, DDX3X, ARHGAP32, ERLIN1, RPL6, RAB14, CAMK2B, ARHGEF12, PHKG1, CBFB, ASCC3, PTPN18, CDKL5, LMNB1, ATP6AP2, HAPLN1, LAIR1, TTC9, EML4, KIAA1671, SYN2, GUCY1B1, S100A10, WDR18, CTTN, CILK1, TTC39C, PGRMC1, GANAB, EIF4H, KCNAB2, INPPL1, SEPTIN7, IFNGR1, EPS8L2, KBTBD11, CYB5R3, ERBB2, WDR81, ARHGAP35, PRPF8, PFKP, ERAP2, CHRM3, HNRNPR, NPEPL1, PFN2, ENAH, MGP, IMPDH2, GNAI1, ZNF618, YWHAZ, EIF2B5, ENO2, GPRC5A, SUCNR1, GAN, EIF4A3, LYN, WDR48, EEF1A2, ANXA3, GOT2, MTHFS, ZNF365, PGM5, TRIM25, HYCC1, KHNYN, HBA1, PKP4, CASKIN2, PURA, TJP2, CRIP2, NUP93, DNAJC8, SCG2, CUL2, ERLIN2, FGR, SDC4, CACNG7, DNM1, CAV1, TBCA, FLII, GABRA1, EPHX1, BCAR3, RAB31, ABI1, DUSP11, CFL1, VDAC3, DCTN4, ARIH2, ITPR1, GMDS, OCLN, OPHN1, ITSN2, USP18, ARHGAP42, AP2B1, VTA1, GAREM1, DOK2, CA1, RGS10, PRKAR1B, NUCLEOLIN, SHISA7, VAC14, PKP2, HERC1, MAPK7, ADCYAP1R1, ACO1, GAPDH, SYK, FAM20B, ARHGAP39, CASK, NEFM, NEDD9, STX12, PRKCD, PCYOX1, PRRC2A, TPPP3
Column: ccr-21-1933_supplementary_data_supptable.xlsx-Phosphopeptid_report-Unnamed_5
Caption: Click here for additional data file

Genes (112): HSPE1, EFS, CMPK1, PLEC, HSP90B1, HADHA, RCN1, HAPLN1, CPNE3, PIK3R1, MAGI2, ALDH9A1, MAPK11, MAOA, PNP, EZR, SEMA6D, CTNND2, ERRFI1, BCS1L, SRCIN1, ATIC, FGFR2, TNS3, CTNND1, LYN, CNOT3, RBM12B, PPP1CB, GPRC5C, PLD2, MYLK, SLC38A3, ATP2B1, ABL1, PSMB8, TNS1, DOK1, ITSN1, ABLIM3, CAT, RHBDL3, PLCD3, DDR1, GFAP, FRK, DCBLD1, GIT1, NEDD9, GJA1, NDRG2, ARIH2, PAG1, RPS27A, SOCS4, CTNNA2, FGFR3, NUCLEOLIN, MYH9, LPP, LLGL1, PHPT1, TJP2, ANK3, CRKL, PLEKHA7, SPTBN1, PDGFRA, RAB1B, ADAMTS12, EPRS1, YES1, INPP4A, CSTB, RAPGEF1, DDX3X, CSRP1, FGF1, RPS27L, KCTD12, ANXA2, ITPR2, DLGAP3, SNAP91, CAB39L, AKAP19, TRIM9, CUEDC1, PYGB, PGAM2, GSTM1, HSPB1, TBCA, HSPA1B, EDNRB, RAB31, EIF4A1, SDC4, SEPTIN9, RFTN1, EGFR, UBE2F, UBXN6, HP1BP3, DOK3, PLCD1, ABI1, PGM2, PLXNA4, TTYH2, HNRNPR, CNRIP1
Column: ccr-21-1933_supplementary_data_supptables4.xlsx-Sheet1-Unnamed_3; ccr-21-1933_supplementary_data_supptables4.xlsx-Sheet1-Unnamed_4
Caption: Click here for additional data file

Genes (1238): RBM12B, PKP2, MTMR10, H4C1, FRMD3, EML4, ADGRL3, HCLS1, FLNA, ATP1B1, MPZ, HAPLN1, GLUL, CDKL5, PPP2R1A, HNRNPUL1, SPRY2, NAXD, UMPS, PFKP, SLITRK2, RFFL, RARS1, PIK3R1, RIPK1, ZNF45, NNT, PLIN3, GUCY1B1, DTX3, ATP6V0D1, DNM3, SERINC5, FAM81A, PHB2, FSCN1, BCR, RPL29, TRIM9, CORO1C, TMEM106B, EPS8L2, RHOB, SYP, ALDH9A1, PTK2, ROCK2, NUDT3, YWHAE, CASKIN1, RPL35A, HNRNPK, CAMK2A, TNS1, ITSN1, LY6G6F, CD84, ATP5F1A, TNS2, GAB3, MAPK3, RCN2, CNRIP1, PREP, HNRNPL, ROBO2, FGFR1, CTXN1, NEFM, SNTA1, PIKFYVE, ABHD12, PSMB1, FARSA, SYN2, STX1B, RAP1GAP, CYLD, PACS1, SLC25A3, ACTR1A, HNRNPA2B1, RPL10A, SPRED2, SUCLA2, PSMD11, ANXA6, CHGB, IGLON5, LRRK1, BAALC, RRP12, XAF1, PCCA, PSMB8, WDR18, SLC25A5, NDUFB7, ADCY2, DYNC1H1, SYT7, PAM, EPRS1, MYO1E, TPD52L2, S100A11, TEC, HYOU1, KANK2, YWHAG, MAPRE2, NEFL, GART, RGS10, REPS2, GBP1, GDI1, ADD1, ALDH6A1, IQGAP2, PGM2L1, PLXNB2, ADD2, PABPC1, CD99L2, PLEKHA1, PRMT8, ANK1, ARHGEF12, PIK3R4, PALS1, DHX9, DCBLD2, CLPB, SLC38A2, LCK, MAPK10, WDR44, ARIH2, CACNG2, PLD3, SLC1A2, PLEKHN1, FLVCR1, NUP93, PCDHGC3, SYK, NIPSNAP3B, NEBL, CIT, CNP, NARS1, BABAM2, SNX27, RIDA, PYGM, MYH9, GPRC5A, ELP3, APH1A, CAT, ZNF326, SHANK1, LIMA1, EIF3A, DMXL2, CAB39, LYN, GANAB, VDAC2, DDR2, MOG, KIAA1217, CKB, NADK2, ENO2, KIRREL1, ALB, SKAP2, HMGB1, PLCD1, HK1, NES, ADAM9, NDUFA6, RPS27A, GPRC5C, MYO6, SHISA7, BCLAF3, HSP90B1, SULT4A1, MAPK9, DUSP11, HSD17B14, APIP, AP2M1, DOK1, RIMS2, PEAK1, HCK, CD93, CNNM3, CSNK2A1, HSPB8, ATP5ME, ABLIM3, SH3GLB2, LAIR1, STIP1, JAK1, LARS2, GPX1, DDB1, EFNB1, RAPH1, ACLY, VAC14, PRPF31, SHC4, DLG4, ADD3, HSPB1, PTPRZ1, EIF4H, ACOT7, AQP4, KHDRBS1, STAT1, ATIC, DENND2C, PTPRK, GSTP1, APC, ASS1, ADGRB1, ACP1, YARS1, C11orf52, HBS1L, PLP1, SUPT5H, PFN2, SACK1B, PCGF3, RFK, FMNL2, SGMS2, SV2A, PPM1H, CA1, GRB2, SV2B, GPM6A, ALDOC, SHB, NHSL1, RPS9, EIF3D, UBL5, EEF1A2, ATP5MG, GNAO1, SLC4A1, ACTR1B, NCK2, GAB2, WDR82, ERBB4, GFUS, SPTAN1, STAM2, C9orf78, DOCK3, NT5DC3, SRP14, SLC20A1, ACAD10, PTBP1, NF1, SKOR1, TJP2, DPP10, EPHA2, CPSF1, PNP, GOLGA3, PHKG1, SOCS4, PDGFRA, TRAPPC8, EPHA4, ANO1, MYADM, REXO2, SRSF7, LILRB1, ARAP2, GBP2, PEBP1, ATP6V1E1, SEPTIN9, KIAA0513, ATP2B4, HERC4, PAXIP1, VAV3, HERC1, APP, MISP, TAMALIN, MPRIP, TYK2, KCNJ2, ATP1A3, CUL2, ADAMTS12, PRKD3, DOK5, TBCB, PGAM1, S100A10, IFNGR1, PGBD5, GPRC5B, ANK2, DSG2, PTPN12, EIF4A1, CTPS1, GPD2, SRRM2, LRP1B, TAOK1, WAS, PRDX1, GNB2, CSRP1, VAV2, RBM8A, TOMM70, VASP, USP18, SPATA13, CASK, FRS3, ARHGAP33, CARS1, CALM1, KBTBD11, SNF8, SMAD2, ATXN2L, DCTN3, ADGRB2, APOL2, SMN1, ANXA11, HSP90AA1, LARP1, TNS3, INPP4A, NEDD9, GAN, GRIN2A, WDR59, PPP1R12A, C2orf42, RBCK1, EIF2S2, SFXN3, C5orf15, DLGAP3, ADGRB3, FLNC, PARD3, COMT, PTPRT, ACAT1, SLC44A2, PLPBP, MAGI3, VPS29, PRKCI, PECAM1, FLII, PDGFRB, CBL, IQSEC1, CRIP1, DNAJB4, PLCG1, LHPP, CASKIN2, CBR1, CNDP2, TAGLN, PDIA4, NDUFB10, KIAA1671, PRRC2C, RCN1, THY1, STX12, DYRK3, ANK3, ARHGAP26, TAGLN2, TMEM132B, TUBB4A, EXOSC10, PSMC1, TRIM25, OAS3, KRT19, CRIP2, CUEDC1, WDR1, VGF, BPTF, CCDC88A, TCEA1, FRS2, PGK1, YES1, SIRT2, CTNND1, FYB1, OCLN, ALDOA, HSPA4, EIF3L, ERRFI1, RAB35, ARHGAP32, ILDR2, DIAPH1, PPL, ISOC1, FAH, TNFRSF21, PLEKHG1, UBA3, HNRNPR, SRSF3, L1CAM, RPS11, TARS1, OSTF1, SPTA1, RMDN1, BAIAP2, NDUFB11, SPRY4, DTYMK, INA, CLDN11, G6PD, HNRNPD, FAM20B, DHX15, BCAR3, KCTD8, CD46, ARHGAP42, ARHGAP35, B3GAT2, CHRM3, ARHGDIA, PTPRO, STXBP1, PPP1CB, PTPRA, MAGI1, HIPK3, MYH10, DSP, PLD2, ALOX5, DYNC1I1, MRPL58, DCBLD1, PCDH8, PRKCD, GUK1, DCTN2, SPRED1, MCM6, VARS1, KCNQ3, TYRO3, CYB5R1, PTPN18, DLG1, EPS8, MYO5A, MAPT, GLTP, AMPH, PRKAR1B, MCRIP1, ATP1A2, ADAR, FSIP2, ITPR1, DCP1A, HNRNPUL2, RPAP3, GJA1, MGP, RAB10, DBNL, CAP1, ITCH, AFDN, LAYN, BSCL2, HNRNPM, ERP29, DNM1L, HSPE1, MAGI2, WASL, OPALIN, LAMTOR1, TLN2, RAB2A, NAMPT, SLC25A12, CWC27, PLEKHA7, LHFPL3, PDLIM1, MYLK, SLC12A4, JUP, SPTB, NIPSNAP1, INPP5D, UGGT1, MAPK7, NFASC, GTF3C4, PPP1R11, PRKCA, DOCK1, ATP6AP1, SMC3, CDK18, HNRNPA1, WEE2, HP1BP3, MLC1, ABL1, ACTR3, AHSA1, GRIA2, UBASH3B, MET, RAB13, CADM1, FGFR3, SNRNP200, LCP1, PKP4, CAPN5, NNMT, PSAP, DCTN4, FASN, PKP3, AP2A2, GYG1, GLG1, IK, GNA13, TAOK3, LLGL1, CPNE8, BROX, SCCPDH, CNTN1, PLEKHA6, PTPN13, ITPA, GABRA1, CSF1R, FKBP4, NEFH, PSMA2, TGM2, ASCC3, CAPRIN1, CTNNB1, DDX1, RAN, ITGB1, CEP170, FCGR2A, TPPP, FER, LMNB2, TTC9, ANKRD45, CKMT1A, CPNE5, RTN3, ASRGL1, PCSK1, LAMP1, PKM, RPSA, ACTN1, SRC, NECAP1, SCG2, NETO1, TFRC, PCYOX1L, CLASP2, CBARP, SART3, TREML1, NPEPL1, CRMP1, SPTBN2, DLG2, KCNA2, CACYBP, JAK2, PCLO, NUP210, WBP2, PYGL, MTHFS, DOCK4, HSPA5, PTK2B, DOCK5, NUCLEOLIN, TBCA, GPI, SHANK3, HACD3, SELENBP1, FAM171B, CAV1, CLTC, MCM7, ANXA5, LAP3, AJM1, SHE, SDC2, WDR81, SMC1A, CTNND2, TF, GFAP, ATP1A1, EEF1E1, DIABLO, OCIAD1, NDUFB8, RHBDL3, GNAI2, FBP2, RSPRY1, LRRC59, DAPP1, CCT4, PIK3AP1, ATP5PB, CALB2, RASA3, ECI2, PCYOX1, SON, PSMA6, MTA1, PELO, ERBIN, KCTD12, PHPT1, EVI5L, SARS2, DPP6, NXF1, CHMP1A, IST1, RPS21, TRA2B, PGRMC1, RPL15, FCER1G, CYCS, BEGAIN, GIT1, CA2, PDLIM5, PCBP2, EPHA7, CSTB, MGST3, PRKDC, PHACTR1, GLUD1, NSA2, LDHA, NDRG2, SEPTIN5, SHC3, PRKAA1, SLITRK4, PGM1, AKAP19, MYL6, TMPO, RAB2B, ARHGAP21, MOBP, LDHB, ERMN, HYCC1, CADM2, KTN1, VDAC1, IDH1, EIF2B5, EZR, SORBS1, BRK1, CEP128, SOD2, ATXN2, RBM15, WDR48, WIPF2, DLGAP1, SOCS2, PHB1, ARHGAP39, HNRNPU, RFTN1, ACTR10, SIGLEC5, ANKS1B, GPM6B, FERMT2, MYDGF, MEGF10, YWHAZ, CLIC4, PARD3B, RPL34, NSF, ENAH, VDAC3, GGT7, YWHAB, TNK1, ANXA1, PTPRJ, PIK3R2, SYNGAP1, ZC3H7B, TPI1, TCP1, SHTN1, PLCB1, SND1, SEPTIN4, LANCL1, TJP1, PRKAR2B, EGFR, MAPK12, HBA1, CASS4, SEPTIN7, LYNX1, SEMA5A, HNRNPA3, RIN1, DDX46, PPP1CA, ABI2, SEPTIN8, NEGR1, TLN1, OPCML, GCSAML, UQCRC1, NYAP1, ELFN2, LRRC8A, SHC1, SNRPA1, CAMK1D, ITGB4, COBL, DBI, CEP89, LSAMP, ERLIN1, RAB34, FHL1, HNRNPA0, RPS24, MAPK13, PGAM2, AGTRAP, TUBB, CDK1, RASSF1, PSMB2, DPYSL2, CGNL1, EFHD2, CCT8, MDH1, FYN, SSBP1, VCL, DLG3, USP14, EPN2, EMG1, BCAR1, PHKB, GDI2, ANLN, VIM, XPOT, TTC39C, TTYH3, MAP2, SYNGR2, MAPK11, PTPRF, ALDH7A1, TXNRD1, KDR, ABI1, UBE2F, EPHX1, RPS13, EPS15L1, SUGT1, ACO1, PCNA, LPP, GNPDA1, ATP6V0A1, HSPD1, DNM1, PECR, CHCHD3, TUBB4B, TUBA1C, RPS2, PRMT5, RBM14, HSPA2, SHC2, PANK4, IMMT, MYO10, DPYSL3, OSMR, BCAP29, ZNF365, CD59, F11R, PALMD, TUBB2A, DNAJB1, PRP4K, IPO11, PDHA1, GNAI1, HSPA8, SLC25A11, DDR1, ATP6V1H, TNK2, PLCD3, PFN1, ARPC1A, SEMA6D, INPP4B, CNN3, FBXL12, AFAP1L1, UBXN6, PGM2, PLEKHB1, CAMK2B, GOT2, SNX1, ALAD, MAPK1, DENND2B, RPL5, BSN, STAT3, SYT1, LIPE, SNAP91, CALU, PTPRC, ETFB, PIN4, QKI, IQGAP1, AGL, MAPK14, EPHB4, PFKL, TIPRL, EFNB2, FLOT2, NCK1, BPGM, CAP2, ATP5PD, SYNM, TPP2, ERAP2, SPTBN1, ESYT1, GRIA3, SDC4, ELMO2, IQSEC2, SH3GLB1, CKAP2, IMPDH2, RPL6, FAM171A1, SLC6A17, KRT18, FRRS1L, ANKRD39, SLC6A7, CADM3, SERBP1, ATP8A1, CTNNA3, BCS1L, RPL7A, FGR, RET, CAND1, RAB31, CSK, MYO1C, PALLD, CELSR2, GOT1, ANXA2, CTTN, PRRC2A, IRS2, GAB1, MX1, SELENOW, FGFR2, CCT3, RAPGEF4, MAP1B, ALDH1A1, INPPL1, FGF1, CYSRT1, KYAT3, SRSF1, CUEDC2, PHYHIPL, CYC1, ROCK1, BTK, EPB41L3, GAREM1, KCNAB2, DYRK1A, EIF2S1, RIPK2, AHNAK2, TBCD, INCENP, ELAVL1, GRIN2B, EPHB1, RPS3A, ATP6V1A, EPB41L2, DAPK3, NDUFA3, YWHAQ, MAPRE1, CBFB, SH2B2, LSR, CZIB, EPHB3, RACK1, NAXE, PDLIM4, RPS3, VPS45, ITSN2, PTPN11, TNIK, MPZL1, VPS13A, RHBDL1, CAB39L, PRMT1, SNRNP70, DENND2A, PRKACB, KDM3A, OPA1, DGKQ, DLG5, LMNB1, DOK2, PAICS, CRKL, GYS1, GBE1, EDNRB, CADPS2, SCAI, CLDN4, LTF, HBB, TYROBP, CLCN7, ARAP1, PSMB5, CXADR, AKR1B1, NT5DC2, LRRTM4, ACAD11, RPS8, DARS1, UPF1, SYT12, CILK1, MAP1A, CFL1, RHEB, AFAP1L2, CMPK1, TACC3, ENDOD1, ZNF627, TPPP3, SYNJ1, FRK, PGM5, HEPACAM, TRIOBP, YKT6, VSTM4, NSFL1C, SIRAL1, LTV1, DAAM1, CPNE3, IL6ST, HNRNPC, RPL21, DHRS1, TIMM21, GRB14, NTM, ZNF70, CNOT3, TTYH2, FES, NTMT1, CAMKV, IGF2BP2, DLGAP2, FGG, CANX, GOLGA4, PUDP, PURA, CYB5R3, ZNF618, RBM3, MPP2, PXN, ACO2, EEF2, ADCYAP1R1, COQ5, PAG1, SIRPA, SRCIN1, UTRN, BUD31, ARHGAP12, NUP35, EPB41, TARS3, HAGH, KRT8, PDLIM7, PNPO, HCN2, ANXA3, ERLIN2, EIF3B, ABL2, GPR37L1, NOP58, PRKCB, SH2D3A, ITPR2, CPT1A, EIF4A3, PLEC, PRAG1, HGS, TRAPPC11, CDV3, GNB4, GSDMD, ROBO1, RAPGEF1, ATP2B3, PRR18, VPS37A, COG4, PJA2, SEPTIN14, RDX, CPNE1, NCEH1, PFKM, NUDT5, RASA1, DCX, MYO1D, GNAS, UGP2, HDLBP, DDX3X, ARHGEF6, DNAJC8, EFS, SDCBP, KHNYN, ATP2B1, PPP3R1, SMAGP, DNMBP, CDK5, AHCY, NECTIN3, CCDC6, ATP6V1B2, PRPF8, ADAP1, LGALS1, CTNNA1, TUT7, GSTT1, PPIA, YWHAH, PAFAH1B1, EPB41L1, FLOT1, STX1A, DIDO1, CRYM, PTPRE, FNBP1L, MBP, SLC38A3, MT-CYB, PTTG1IP, AXL, CS, CDH5, AFAP1, PI4KA, IGBP1, KIAA1549L, SLC4A4, CTNNA2, HSP90AB1, SOX6, PRNP, TTC21B, NIPSNAP2, ATP6AP2, CRK, BCAN, SCAMP3, LANCL2, DAB1, NTRK3, COPA, PPP5C, NTRK2, DOK3, CPNE2, LSM2, CAVIN1, PYGB, ENO1, SPRY1, PDK1, LST1, ERBB2, RPS17, AP2A1, AP2B1, DPYSL4, RPL8, PDYN, SFXN1, NCAM1, OXCT1, STT3A, REV1, NQO1, AHNAK, SUCNR1, VTA1, TMT1A
Column: ccr-21-1933_supplementary_data_supptables3.xlsx-Phosphosite_report-Unnamed_10
Caption: Click here for additional data file

Paper: PMC9365363
